Paper: PMC6321204
Source: Rummagene, which extracts columns of genes from supplementary tables. Genes are given as human symbols even where the study used another organism, and not in the table's order.

Column: pharmaceutics-10-00264.nxml--Formulation_F
Caption: listed in Table 1, a weighed amount was mixed with ketamine in varying ratios (**Table 2**)  Ketamine-loaded microparticles—formulations and incorporation efficiencyF1F2F3F4F5F6F7F8F9F10F11F12F13F14F15F16F17F18F19
Genes (11): MAMLD1, F3, F10, F7, ATP5PF, F12, F11, F2, F9, F8, F5
